Gene lists read by software from the paper's tables and supplementary files (Rummagene). Names were converted to human gene symbols, whatever the organism studied; row order is not kept.

Genes (6): CYC1, CYCS, GOT2, ME1, ME2, UQCRFS1
Column: pone.0021177.s002.docx-0-Gene
Caption: length PCR products for different populations. Details on PCR-based genotyping can be found in **Table S1**  Primer combinations used for genotyping F2 progeny of T. californicus population crosses. (DOCX)  Click here for additional data file

Paper: PMC3120845
